Paper: PMC4913483
Gene lists read by software from the paper's tables and supplementary files (Rummagene). Names were converted to human gene symbols, whatever the organism studied; row order is not kept.

Column: v1.xml-Table_2-Upstream_Regulator
Genes (13): IL4, APP, IKBKB, CSF2, POR, IL1B, CD38, HOXA7, IL5, STAT3, IL6, HOXA9, RB1
